Gene lists read by software from the paper's tables and supplementary files (Rummagene). Names were converted to human gene symbols, whatever the organism studied; row order is not kept.

Genes (39): ADAP1, AIMP2, AP5Z1, ARL4A, BRAT1, C1GALT1, CCZ1, CCZ1B, CHLSN, CHST12, COX19, DAGLB, DNAAF5, EIF2AK1, EIF3B, FAM220A, FBXL18, GET4, ICA1, INTS1, INTS15, KDELR2, MIOS, NUDT1, PMS2, PRKAR1B, PSMG3, RAC1, RNF216, SUN1, TMEM106B, TSPAN13, UMAD1, USP42, WIPI2, ZDHHC4, ZFAND2A, ZNF12, ZNF316
Column: 13062_2025_598_MOESM2_ESM.xlsx-Table_S9-clst_11

Genes (196): AARS1, ACD, ACSF3, ADAT1, AIDA, AKTIP, AMFR, ANKRD11, ANXA4, AP1G1, APRT, ARL2BP, ASB13, ASPH, ATMIN, ATP6V0D1, ATXN1L, BANP, BBS2, BCAR1, BCAR3, BRD7, C16orf86, CAMK2D, CAPN2, CBFB, CCDC102A, CDH1, CDK10, CDYL2, CENPT, CES2, CFAP20, CFDP1, CHD9, CHMP1A, CHST4, CHST6, CIAO2B, CIAPIN1, CMC2, CMIP, CMTM1, CMTM4, CMTR2, CNEP1R1, CNOT1, COG4, COG8, COQ9, CSNK2A2, CTCF, CTU2, CYB5B, CYP4V2, DBNDD1, DDX19A, DDX19B, DDX28, DEF8, DHODH, DHX38, DNAJA2, DOK4, DRC4, DUS2, DYNC1LI2, E2F4, EDC4, ELMO3, EMC8, ENKD1, ESRP2, EXOSC6, FAM3C, FBXL8, FBXO31, FCSK, FHOD1, FTO, GABARAPL2, GALNS, GCSH, GFOD2, GLG1, GOT2, GSE1, HAS3, HEATR3, HSBP1, HSD11B2, HSDL1, IST1, ITFG1, KARS1, KATNB1, KLHDC4, KLHL36, LDHD, LDOC1, LONP2, LPCAT1, MAP1LC3B, MARVELD3, MATCAP1, MBTPS1, MEAK7, MLYCD, MON1B, MPHOSPH6, MTHFSD, MTSS2, MVD, N4BP1, NAE1, NFATC3, NIP7, NOB1, NOL3, NUDT21, NUDT7, NUP93, NUTF2, OGFOD1, PARD6A, PBLD, PDF, PDP2, PDPR, PHAF1, PHKB, PHLPP2, PLCG2, PLLP, POLR2C, PRMT7, PRRG1, PSKH1, PSMD7, PSME3IP1, PXK, RANBP10, RBL2, RFWD3, RIPOR1, RPGRIP1L, RSPRY1, SCFD2, SDR42E1, SETD6, SF3B3, SH3BGRL, SIAH1, SLC12A4, SLC35D1, SLC38A7, SLC7A6OS, SLC9B2, SNTB2, SPATA2L, SPG7, ST3GAL2, ST6GALNAC1, TAF1C, TANGO6, TCF25, TENT4B, TERF2, TERF2IP, THAP11, TK2, TMEM170A, TMEM208, TRAPPC2L, TXNL4B, USB1, USP10, UTP4, VAC14, VPS35, VPS4A, VPS9D1, WDR59, WWOX, WWP2, ZC3H18, ZC3HAV1L, ZCCHC14, ZDHHC7, ZFP1, ZFP90, ZFPM1, ZNF19, ZNF319, ZNF821, ZNRF1
Column: 13062_2025_598_MOESM2_ESM.xlsx-Table_S9-clst_12

Genes (59): AGPAT5, ASAH1, BIN3, BNIP3L, C8orf48, C8orf58, CCAR2, CCDC25, CHMP7, CLN8, CNOT7, DCTN6, DMTN, ELP3, ENTPD4, EPHX2, ERI1, ERICH1, FBXO16, FBXO25, FDFT1, FZD3, GSR, GTF2E2, HMBOX1, INTS10, INTS9, KCTD9, LEPROTL1, LONRF1, MAK16, MCPH1, MICU3, MTMR7, MTMR9, NAT1, NEIL2, PCM1, PINX1, POLR3D, PPP2CB, PPP2R2A, R3HCC1, RBPMS, SARAF, SH2D4A, SLC25A37, TDRP, TNFRSF10A, TNFRSF10B, TNKS, TRIM35, TUSC3, VPS37A, WRN, XPO7, ZDHHC2, ZNF395, ZNF596
Column: 13062_2025_598_MOESM2_ESM.xlsx-Table_S9-clst_13

Genes (491): AAMDC, ABHD11, ACER3, ACP1, ACYP2, ADI1, ADK, AFF4, AGGF1, AK6, ALDH7A1, ALG8, ANAPC16, ANKRA2, ANKRD39, ANXA7, AP1S1, AP3S1, APBB3, APC, APOA1, AQP11, ARB2A, ARF5, ARPC1A, ASCC1, ATG10, ATG12, ATOX1, ATP5F1D, ATP5F1E, ATP5MC1, ATP5MC3, ATP5ME, ATP5MF, ATP5MG, ATP5MK, ATP5PD, ATP5PF, ATP5PO, ATP6V0E1, ATP6V1F, ATRAID, B4GALT7, BLOC1S1, BNIP1, BOD1, BOLA1, BOLA2B, BOLA3, BRI3, BTF3, BUD23, BUD31, C1orf53, C1orf56, C5orf15, C5orf24, C5orf63, CALM2, CAMLG, CANX, CAST, CBY1, CCDC112, CCDC125, CCNG1, CCNH, CCT8, CD63, CDC23, CDC42SE2, CDK7, CEP120, CETN3, CHCHD1, CHCHD10, CHCHD2, CHCHD5, CISD1, CLINT1, CLK4, CLNS1A, CLTB, CNOT6, CNOT8, CNPY2, COA6, COMMD1, COMMD10, COMMD3, COMMD7, COMTD1, COPS6, COPS9, COPZ1, COX14, COX17, COX5A, COX5B, COX6A1, COX7A2, COX7A2L, COX7B, COX7C, COX8A, COXFA4, CPSF3, CRIPT, CSNK1A1, CSNK1G3, CWC27, CYCS, CYP2U1, CYSTM1, DCTN2, DCTN4, DDIT3, DDX41, DEFB1, DELE1, DGUOK, DHX29, DMXL1, DNAJC30, DNAL4, DPM3, DPY30, DTWD2, DUSP23, DYNLRB1, E2F6, ECD, EIPR1, EMSY, ENSA, ERBIN, ERCC8, ETF1, FAF2, FAM114A2, FAM162A, FAM174C, FAM193B, FAM241B, FBXL17, FBXO38, FCHO2, FEM1C, FIS1, FLAD1, FMC1, G3BP1, GCAT, GEMIN5, GEMIN6, GFM2, GGCT, GIN1, GNG5, GOLPH3L, GOLT1A, GPBP1, GPN1, GPX4, GRK6, GRPEL2, GSTK1, GTF2H2, GTF2H2C, GUK1, HARS1, HARS2, HAX1, HDAC3, HIGD2A, HINT1, HNRNPAB, HSD17B1, HSD17B4, HSPA4, HSPA9, HSPE1, IAH1, IK, ILF2, INTS4, ISOC1, ITGB1BP1, JTB, KCTD21, KGD4, KIAA1191, KRT18, KRTCAP3, LAMTOR2, LAMTOR4, LAMTOR5, LAPTM4A, LARS1, LEAP2, LMAN2, LNPEP, LSM5, LSM7, LTAP1, LYRM7, LYSMD1, LYSMD3, MACIR, MACROH2A1, MALSU1, MAPK9, MAT2B, MBLAC2, MCRS1, MDH2, MED7, METTL1, MFAP3, MGST2, MGST3, MICOS13, MIER3, MIX23, MOCS2, MOSPD3, MPC2, MPLKIP, MPST, MPV17, MRNIP, MRPL17, MRPL22, MRPL24, MRPL32, MRPL33, MRPL36, MRPL39, MRPL54, MRPL9, MRPS16, MRPS27, MRPS33, MRPS6, MSH3, MSRB2, MT3, MTLN, MTREX, MTX1, MYL6, MYL6B, NABP2, NARS2, NAXE, NDFIP1, NDUFA1, NDUFA11, NDUFA12, NDUFA2, NDUFA3, NDUFA6, NDUFAB1, NDUFAF2, NDUFB2, NDUFB3, NDUFB4, NDUFB8, NDUFC1, NDUFC2, NDUFS3, NDUFS4, NDUFS6, NDUFS7, NFU1, NHP2, NLN, NOL10, NOP10, NOP16, NPM1, NSA2, NUDCD2, NUDT12, OAZ1, ODC1, ORMDL2, OST4, PA2G4, PAIP2, PAK1, PCBD2, PCBP2, PCGF1, PCP4, PELO, PET100, PET117, PEX11B, PFDN1, PFDN2, PFDN4, PGGT1B, PHAX, PHYKPL, PIGP, PJA2, PLAC8L1, PMF1, PMVK, POC5, POLE4, POLK, POLR2F, POLR2J, POLR2L, POLR3G, POP7, PPA1, PPIA, PPIP5K2, PPP1R35, PPP2CA, PPWD1, PRADC1, PRELID1, PRELID2, PRKAG1, PRR13, PRRC1, PRSS2, PRUNE1, PSMA1, PSMB4, PSMD4, PSMG1, PTCD2, PYM1, RAB24, RABAC1, RAD17, RAPGEF6, RARS1, RASA1, RBIS, RBM22, RBM27, RBX1, RDH14, RHOC, RIOK2, RMND5B, RNF14, RNF181, RNF7, ROMO1, RPA3, RPL26L1, RPL36A, RPS19BP1, RSF1, RUFY1, RWDD2B, S100A13, SAR1A, SCAMP1, SCAND1, SCNM1, SDHAF3, SEC24A, SEC61G, SEM1, SERF2, SETD9, SF3B6, SFXN1, SGTB, SHLD3, SHMT2, SKIC3, SKP1, SLC12A2, SLC12A5, SLC25A46, SLC30A5, SLC35A4, SLC50A1, SLIRP, SLU7, SMDT1, SMIM15, SMIM22, SMIM26, SMN1, SMUG1, SNAPIN, SNRNP27, SNRPG, SNU13, SNX2, SNX24, SOD1, SPATA24, SPINK2, SPRYD4, SRA1, SREK1IP1, SRFBP1, SRI, SRP19, SSBP1, SSBP2, SSR2, STMP1, STYXL1, SUCLG1, TAF1B, TAF7, TAF9, TARBP2, TBCA, TENT2, THAP12, THG1L, THOC3, TIGD6, TIMM13, TIMMDC1, TMCO6, TMED7, TMED9, TMEM120A, TMEM161B, TMEM167A, TMEM18, TMEM225B, TMEM258, TMEM60, TMSB10, TMT1B, TNPO1, TOMM22, TPRKB, TRAPPC13, TRIM23, TRIM52, TSPAN17, TST, TSTD1, TTC1, TXN2, UBE2B, UBE2D2, UBLCP1, UCHL3, UFSP1, UIMC1, UQCR10, UQCR11, UQCRB, UQCRH, UQCRHL, UQCRQ, USP35, UTP15, VAMP8, VDAC1, VDAC2, VKORC1, VPS72, WDR36, WDR41, WDR55, XRCC4, XTBD1, YAE1, YIPF5, YTHDC2, YWHAQ, ZBED8, ZCCHC10, ZCCHC9, ZFP62, ZFYVE16, ZMAT2, ZNF346, ZNF354A, ZNF354B, ZNHIT1, ZP3
Column: 13062_2025_598_MOESM2_ESM.xlsx-Table_S9-clst_14

Genes (74): ACLY, ALDOC, AP2B1, BLTP2, C17orf75, CCDC43, CDK12, CNP, COA3, COPRS, CWC25, DDX52, DHRS13, DHX8, DNAJC7, DUSP14, EFTUD2, EIF1, ERAL1, FAM222B, FBXL20, FLOT2, G6PC3, GHDC, IFT20, KRT10, LSM12, LYRM9, MAP1LC3A, MED1, MED24, MIEN1, MLX, MRPL45, NAGLU, NICOL1, NKIRAS2, NLK, NMT1, NSF, NT5C3B, ORMDL3, PCGF2, PGAP3, PIGS, PIP4K2B, POLDIP2, PSMB3, PSMD11, PSMD3, PSME3, RAB34, RETREG3, RHOT1, RUNDC1, SDF2, SLC25A39, STARD3, SUPT6H, SUZ12, SYNRG, TADA2A, TEFM, TLCD1, TMUB2, TNFAIP1, TRAF4, TUBG1, UNC119, UTP6, VMA12, VPS25, ZNF207, ZNHIT3
Column: 13062_2025_598_MOESM2_ESM.xlsx-Table_S9-clst_15

Genes (86): ADPRS, AIRIM, AK2, AKIRIN1, ALG14, ATP5PB, ATP6V0B, ATPAF1, BCAS2, BCL10, BSDC1, C1orf122, C1orf52, CAP1, CAPZA1, CITED4, CTPS1, CZIB, DPH2, EBNA1BP2, EIF2B3, EIF3I, ERI3, EXO5, FOXJ3, FPGT, GNL2, GTF2B, HDAC1, IFT25, KPNA6, KTI12, LRRC42, LSM10, MAGOH, MEAF6, MED8, MRPL37, MRPS15, MYCBP, MYCL, NDUFS5, NFYC, PABPC4, PEF1, PHC2, PPCS, PPIE, PPIH, PPT1, PRDX1, PSMA5, PSMB2, PTP4A2, RBBP4, RLF, RPF1, RRAGC, SCMH1, SELENOF, SF3A3, SMIM12, SNIP1, SNRNP40, SVBP, TAF13, TM2D1, TMEM125, TMEM234, TMEM39B, TMEM53, TRAPPC3, TRIT1, TSLIG1, TXLNA, UROD, UTP11, YARS1, YBX1, YRDC, ZCCHC17, ZFP69, ZMPSTE24, ZNF684, ZNF691, ZSCAN20
Column: 13062_2025_598_MOESM2_ESM.xlsx-Table_S9-clst_16

Genes (50): ADIPOR2, AEBP2, BORCS5, C12orf60, CMAS, COPS7A, DCP1B, DERA, DYRK4, EMG1, ERC1, ETFRF1, ETNK1, FAM90A1, FGFR1OP2, FKBP4, GAPDH, GOLT1B, HEBP1, ING4, INTS13, ITFG2, KDM5A, KLHL42, LPCAT3, LTBR, MAGOHB, MED21, MLF2, MRPL51, MRPS35, NDUFA9, NECAP1, PEX5, PHB2, PTMS, RHNO1, SMIM10L1, SPSB2, SSPN, STK38L, STRAP, TEAD4, TM7SF3, TPI1, TULP3, USP5, WBP11, YBX3, ZNF384
Column: 13062_2025_598_MOESM2_ESM.xlsx-Table_S9-clst_17

Genes (463): ADCYAP1R1, AGBL2, AGR2, AGR3, AK7, AK8, AKAP14, AKAP19, ANKRD35, ANKRD37, ANKRD45, ANKRD53, APOBEC4, ARL4D, ARMC2, ARMC3, ARMH1, ASRGL1, ATG9B, ATP2B3, AZGP1, AZU1, B9D1, B9D2, BAIAP3, BARX2, BBOF1, BPI, C11orf16, C11orf97, C1orf87, C22orf15, C2orf81, C4orf54, C6, C6orf118, C6orf52, C7orf57, C9orf50, CABCOCO1, CACNG6, CAPS, CAPSL, CATIP, CATSPERD, CBY2, CC2D2A, CCDC148, CCDC157, CCDC160, CCDC17, CCDC170, CCDC181, CCDC187, CCDC188, CCDC190, CCDC24, CCDC30, CCDC33, CCDC40, CCDC60, CCDC74A, CCDC74B, CCDC78, CCDC81, CCDC89, CCNA1, CCNO, CD164L2, CDC20B, CDHR3, CDHR4, CEL, CEP126, CETN2, CFAP100, CFAP107, CFAP119, CFAP126, CFAP141, CFAP144, CFAP157, CFAP161, CFAP184, CFAP20DC, CFAP210, CFAP221, CFAP251, CFAP263, CFAP276, CFAP298, CFAP300, CFAP43, CFAP44, CFAP45, CFAP46, CFAP47, CFAP52, CFAP53, CFAP54, CFAP57, CFAP61, CFAP65, CFAP69, CFAP70, CFAP73, CFAP74, CFAP77, CFAP90, CFAP91, CFAP95, CFAP96, CFAP99, CIBAR1, CIBAR2, CIMAP1C, CIMAP3, CIMIP1, CIMIP2B, CIMIP2C, CIMIP5, CIMIP6, CLTRN, CLXN, CLYBL, CNGA4, COL28A1, COX16, CRLF1, CROCC2, CRYGB, CRYGC, CSPP1, CST2, CST4, CST5, CWH43, CYB5R2, CYP4F3, DAW1, DCDC2B, DEFB126, DEPTOR, DEUP1, DIO1, DLEC1, DNAAF1, DNAAF11, DNAAF3, DNAAF4, DNAAF6, DNAAF8, DNAH11, DNAH12, DNAH3, DNAH5, DNAH6, DNAH9, DNAI1, DNAI2, DNAI3, DNAI4, DNAI7, DNAJB13, DNALI1, DNER, DOC2A, DRC1, DRC10, DRC12, DRC2, DRC3, DRC5, DRC7, DRC8, DRC9, DTHD1, DUOX1, DYDC2, DYNLRB2, DYNLT2B, DYNLT4, DYNLT5, DZIP1L, EFCAB10, EFCAB12, EFHB, EFHC1, EFHC2, ELAPOR1, ENHO, ENKUR, ERICH2, ERICH3, ERLN, FABP6, FAM107A, FAM174A, FAM181A, FAM181B, FAM216B, FAM227A, FAM229B, FAM81A, FAM81B, FAM86B1, FANK1, FBXO15, FBXO36, FHAD1, FHIT, FLACC1, FOXA2, FOXJ1, FOXN4, FYB2, GALR2, GAS2L2, GDF15, GDF3, GET1, GIPR, GJB7, GMNC, GPC5, GPHA2, GPM6A, GPR135, GPR162, GRIN3B, GSTA3, HHLA2, HOATZ, HOGA1, HSPA4L, HYDIN, IFT22, IFT27, IFT43, IFTAP, IHH, IL5RA, IQCH, JHY, KCNRG, KIAA0319, KIF17, KIF19, KIF27, KIF9, KISS1, KLHDC9, KLHL32, KNDC1, KPNA7, KRTAP5-10, LBHD2, LCA5L, LCN1, LDLRAD1, LHFPL7, LIAT1, LKAAEAR1, LPAR3, LRGUK, LRP2BP, LRRC10B, LRRC18, LRRC23, LRRC26, LRRC34, LRRC36, LRRC43, LRRC46, LRRC71, LRRC73, LRRIQ1, LRTOMT, MAJIN, MAK, MAP3K19, MAP6, MAPK15, MAPRE3, MARCHF10, MBD3L1, MCIDAS, MDH1B, MEIG1, MLC1, MLF1, MNS1, MOK, MORN2, MORN3, MORN5, MS4A8, MUC13, MUCL1, MYCBPAP, MYOCOS, NEK11, NEK5, NHLRC4, NME5, NME9, NPHP1, NUP62CL, NWD1, NXF3, NXNL2, ODAD1, ODAD2, ODAD3, ODAD4, OMG, OR2L13, OSCP1, OVGP1, PACRG, PCYT1B, PGBDF, PHOX2A, PIERCE1, PIERCE2, PIH1D2, PKHD1L1, PLA2G10, PLA2G2C, PLPP2, PLPPR3, PNLDC1, POU2AF2, POU2AF3, PPIL6, PPM1E, PPOX, PPP1R14C, PPP1R36, PPP1R42, PRLH, PRR18, PRR29, PRR32, PRR7, PTPN20, RAB36, RBKS, REG3G, RFX2, RGS14, RGS20, RGS22, RIBC1, RIBC2, RIIAD1, RNASET2, ROPN1L, RP1, RPGR, RSPH1, RSPH14, RSPH4A, RSPH9, SAMD15, SAXO2, SAXO4, SCGB1D1, SCGB1D2, SCGB1D4, SCGB2A1, SCGB2A2, SCGB3A1, SEMA3E, SERPINA6, SERPINI2, SHISA8, SKAP1, SLC16A11, SLC22A4, SLC23A1, SLC47A2, SLC51B, SLITRK6, SMIM5, SMKR1, SNCB, SNTN, SPA17, SPACA9, SPAG17, SPAG6, SPAG8, SPATA17, SPATA18, SPATA6, SPDEF, SPEF1, SPEF2, SPMIP6, SRD5A2, SSUH2, STMND1, STOML3, STYXL2, SYBU, SYCE3, SYT5, SYTL1, TCP11, TEKT1, TEKT2, TEKT4, TEX9, TFF2, TFF3, TGFBR3L, TMEM107, TMEM190, TMEM231, TMEM232, TMEM31, TMEM40, TMEM67, TNNC2, TOGARAM2, TOMM20L, TP53AIP1, TP73, TPPP3, TRIM15, TRIM29, TRIM55, TSGA10, TSNAXIP1, TSPAN1, TTC16, TTC21A, TTC29, TTLL10, TTLL9, TUBA4B, UBXN10, UBXN11, UGT2B7, UMODL1, USP53, VCF2, VWA3A, VWA3B, WDR38, WDR49, WDR54, WDR93, WFDC3, ZBBX, ZC2HC1C, ZDHHC1, ZMYND10, ZMYND12, ZNF214, ZNF474, ZNF487
Column: 13062_2025_598_MOESM2_ESM.xlsx-Table_S9-clst_18

Genes (75): ABCG2, ADAM23, ALKAL2, AMHR2, ARX, ATRNL1, BAMBI, C7, CADPS, CAMK1G, CDHR1, CNR1, COLEC11, CRIPTO, CYP11A1, CYP17A1, DHRS2, DIRAS3, DLK1, EDN3, EFCC1, ENPP6, F10, FOXL2, FOXL2NB, GATA4, GATM, GLI1, GNG4, GSTA1, GSTM5, HLF, HSD11B1, HSD3B2, IGFBP1, IL17B, INHA, JPH4, KCNIP1, KLHDC8A, LAMA2, MAOB, MGARP, MYOCD, NR5A1, PCSK6, PEG3, PGR, PLA2G1B, PLCXD3, PROK1, PRRT1, PRSS35, PTPN5, PWWP3B, RBP7, SCUBE1, SHH, SIGLEC11, SMPX, SPRR2F, STAR, TCF21, TESC, THSD7B, TMEM233, TRABD2A, TSPAN8, UBXN8, UTF1, VIT, VSTM4, WFDC1, WFIKKN2, WIPF3
Column: 13062_2025_598_MOESM2_ESM.xlsx-Table_S9-clst_19

Genes (24): APOO, ARSD, ARSH, CTPS2, EIF1AX, EIF2S3, FUNDC1, GEMIN8, HCCS, OFD1, PIGA, PIR, PNPLA4, PRPS2, PUDP, RAB9A, RBBP7, SMS, SYAP1, TCEANC, TRAPPC2, TXLNG, ZFX, ZRSR2
Column: 13062_2025_598_MOESM2_ESM.xlsx-Table_S9-clst_20

Genes (66): ADPRM, ATPAF2, C17orf100, C1QBP, CHRNB1, CHRNE, CNTROB, COPS3, CRK, CTDNEP1, CTNS, CYB5D2, DERL2, DHX33, DVL2, EIF5A, EIF5AL1, ELP5, EMC6, FXR2, GABARAP, GEMIN4, GLOD4, ITGAE, MED11, MED31, METTL16, MIS12, MPDU1, MRM3, NAA38, NEURL4, NUP88, NXN, PAFAH1B1, PELP1, PFN1, PHF23, PITPNA, PRPF8, PRPSAP2, PSMB6, RABEP1, RANGRF, RNF167, RPA1, RPAIN, SAT2, SENP3, SHPK, SLC25A11, SMYD4, SPAG7, SRR, STX8, TIMM22, TLCD3A, TMEM256, TRAPPC1, TSR1, TXNDC17, UBE2G1, WRAP53, YWHAE, ZNF232, ZSWIM7
Column: 13062_2025_598_MOESM2_ESM.xlsx-Table_S9-clst_21

Genes (111): ABHD8, AKAP8, AKAP8L, ANO8, AP1M1, ARMC6, ATP13A1, BABAM1, BORCS8, BRD4, BRME1, C19orf44, C19orf53, CACNA1A, CC2D1A, CCDC124, CHERP, COPE, CRTC1, DCAF15, DDA1, DDX39A, DDX49, DHPS, DNAJB1, DNASE2, ELL, EPS15L1, FAM32A, FARSA, FBXW9, FCHO1, FKBP8, GADD45GIP1, GCDH, GET3, GIPC1, GTPBP3, HACL2, HOOK2, JUND, KLHL26, KXD1, LPAR2, LSM4, MAST1, MAU2, MED26, MISP3, MPV17L2, MRI1, MRPL34, MVB12A, MYO9B, NACC1, NANOS3, NDUFA13, NDUFB7, NR2C2AP, NR2F6, OCEL1, PALM3, PGLS, PKN1, PRDX2, PRKACA, RAB3A, RAB8A, RAD23A, REX1BD, RFX1, RFXANK, SAMD1, SIN3B, SLC25A42, SLC35E1, SMIM7, SSBP4, STX10, SUGP1, SYCE2, TECR, TMEM161A, TNPO2, TPM4, TRIR, TRMT1, UPF1, USE1, WDR83, WIZ, YJU2B, ZNF136, ZNF333, ZNF433, ZNF439, ZNF44, ZNF440, ZNF441, ZNF442, ZNF443, ZNF490, ZNF563, ZNF627, ZNF700, ZNF763, ZNF791, ZNF799, ZNF823, ZNF844, ZNF878
Column: 13062_2025_598_MOESM2_ESM.xlsx-Table_S9-clst_22

Genes (83): ALG13, ANG, ATP6AP1, BCAP31, BEX1, BEX2, BEX3, BEX4, BEX5, C1GALT1C1, CACNA1F, CCDC120, CCDC22, CCNQ, CDK16, DNASE1L1, EBP, EMD, EOLA1, EOLA2, FAM3A, FAM50A, FTSJ1, FUNDC2, GLA, GPKOW, GRIPAP1, HDAC6, HPRT1, HSD17B10, IDH3G, IRAK1, KRABD4, LAGE3, MAGIX, MCTS1, MORF4L2, NAA10, NBDY, NDUFB11, NKAP, NSDHL, OTUD5, PBDC1, PDZD11, PGK1, PIN4, PLP2, PORCN, PPP1R3F, PQBP1, PRAF2, PRDX4, PRICKLE3, PSMD10, RBM3, RBMX2, RNF113A, RTL8A, SLC10A3, SLC25A14, SLC25A5, SLC35A2, SSR4, SUV39H1, TBC1D25, TCEAL1, TCEAL4, TCEAL8, TCEAL9, TFE3, TIMM17B, TIMM8A, TMEM187, UBA1, UBE2A, UBL4A, USP27X, VBP1, VMA21, WDR13, WDR45, ZNF630
Column: 13062_2025_598_MOESM2_ESM.xlsx-Table_S9-clst_23

Genes (10): HOXA1, HOXA10, HOXA11, HOXA2, HOXA3, HOXA4, HOXA5, HOXA6, HOXA7, HOXA9
Column: 13062_2025_598_MOESM2_ESM.xlsx-Table_S9-clst_24

Genes (340): ACBD7, ACOT7, ACTL8, ACYP1, AKR1B1, ALX1, ANLN, APOBEC3B, ARHGAP11A, ARHGEF39, ARL6IP1, ASF1B, ASPM, ATP23, ATP5F1C, AUNIP, AURKA, AURKB, BARD1, BIRC5, BLM, BMAL2, BORA, BRCA2, BRIP1, BUB1, BUB1B, C19orf12, C5orf34, C9orf40, CAMK2N2, CCDC34, CCNA2, CCNB1, CCNB2, CCNE1, CCNE2, CCNF, CDC123, CDC20, CDC25A, CDC25B, CDC25C, CDC45, CDC6, CDC7, CDCA2, CDCA3, CDCA4, CDCA5, CDCA7, CDCA8, CDK1, CDKN2A, CDKN2D, CDKN3, CDT1, CENPA, CENPE, CENPF, CENPH, CENPI, CENPK, CENPL, CENPM, CENPN, CENPO, CENPQ, CENPU, CENPW, CEP55, CHAC2, CHAF1B, CHEK1, CHEK2, CHRNA5, CHST9, CIP2A, CIT, CKAP2, CKAP2L, CKS1B, CKS2, CLGN, CLPSL2, CLSPN, CNIH2, COCH, CTSV, DAPL1, DBF4, DDIAS, DEPDC1, DEPDC1B, DHDH, DHFR, DIAPH3, DLGAP5, DMC1, DNA2, DNMT3B, DONSON, DPF1, DSN1, DTL, DTYMK, E2F1, E2F2, E2F7, E2F8, ECT2, EIF4EBP1, ELOVL6, EME1, ERCC6L, ESCO2, ESPL1, EXO1, EZH2, FABP5, FAM111B, FANCB, FANCD2, FANCI, FBXO43, FBXO5, FEN1, FOXM1, FSD1, FZD9, GAS2L3, GFY, GGH, GINS1, GINS2, GINS4, GMNN, GPR160, GPR19, GPSM2, GSC, GTSE1, GTSF1, H1-10, H2AX, H2AZ1, H2AZ2, HASPIN, HAUS1, HAUS8, HELLS, HES4, HES6, HJURP, HMGB2, HMGB3, HMGN2, HMMR, HMSD, HROB, HSPA14, HYLS1, IDH2, IGSF23, IMPA2, IQGAP3, ITGB3BP, KCNK9, KIF11, KIF14, KIF15, KIF18A, KIF18B, KIF20A, KIF20B, KIF22, KIF23, KIF2C, KIF4A, KIFC1, KNL1, KNSTRN, KPNA2, LIPT2, LMNB1, LRR1, LYG2, MAD2L1, MAD2L2, MAP7D2, MASTL, MCM10, MCM4, MCM6, MCM7, MCM8, MDK, MELK, MIS18A, MKI67, MPPED2, MTFR2, MTHFD2, MTX2, MXD3, MYBL1, MYBL2, NCAPG, NCAPH, NDC80, NEIL3, NEK2, NKX2-8, NMU, NR0B1, NRM, NTS, NUDT5, NUF2, OIP5, ORC1, ORC6, PAGE2, PAGE2B, PARPBP, PBK, PCLAF, PCNA, PDSS1, PHF5A, PIF1, PIMREG, PKMYT1, PLAC1, PLK1, PLK4, POC1A, POLA2, POLE2, POLQ, POMC, POP4, PPP1R14A, PRIM1, PRPF18, PRR11, PRSS1, PRSS3, PSMC3, PSMD14, PSRC1, PTTG1, RACGAP1, RAD1, RAD51, RAD51AP1, RAD54B, RAD54L, RCC1, RDM1, REEP4, REXO5, RFC2, RFC3, RHEBL1, RIPPLY3, RMI2, RPP38, RRM2, RTKN2, RUMY2, RUMY4, SAC3D1, SACK1D, SANBR, SAP30, SCML2, SGO1, SGO2, SHCBP1, SKA1, SKA3, SKP2, SLC17A7, SMC1B, SMC2, SMC4, SNRPA, SNRPD1, SPAG5, SPC24, SPC25, SRSF2, SST, STEAP1B, STIL, STMN1, STRIP2, SUV39H2, SYNGR4, TACC3, TCF15, TCF19, TEDC2, TEX30, TFRC, TICRR, TIGD3, TIMELESS, TIMM23, TK1, TLX3, TMEM106C, TMPO, TOP2A, TPX2, TRAIP, TRIP13, TROAP, TTK, TUBA1B, TUBA1C, TYMS, UBE2C, UBE2S, UBE2T, UGT8, UHRF1, UPK3A, UQCRFS1, VRK1, WDHD1, WDR62, WDR76, XRCC2, YBX2, ZNF367, ZNF695, ZWILCH, ZWINT
Column: 13062_2025_598_MOESM2_ESM.xlsx-Table_S9-clst_25

Genes (50): ABHD17A, ADAT3, AP3D1, APBA3, BSG, BTBD2, C19orf25, CACTIN, CDC34, CSNK1G2, DAPK3, DOHH, DOT1L, FZR1, HMG20B, KLF16, LMNB2, MAP2K2, MBD3, MED16, MEX3D, MISP, MKNK2, MPND, NCLN, PCSK4, PIAS4, PLEKHJ1, POLR2E, POLRMT, R3HDM4, REEP6, REXO1, RNF126, SCAMP4, SF3A2, SGTA, SH3GL1, SIRT6, SLC39A3, SPPL2B, STAP2, STK11, THOP1, TLE5, TMEM259, TPGS1, UBXN6, WDR18, YJU2
Column: 13062_2025_598_MOESM2_ESM.xlsx-Table_S9-clst_26

Genes (205): ALG1, AMDHD2, ANKS3, ANTKMT, ARHGAP17, ARMC5, ATXN2L, AXIN1, BCKDK, BCL7C, BFAR, CAPN15, CARHSP1, CASKIN1, CBLN3, CD2BP2, CDIPT, CEP20, CHTF18, CIAO3, CLCN7, CLEC16A, COG7, COQ7, CRAMP1, CREBBP, CTF1, DCTN5, DCTPP1, DECR2, DNAJA3, E4F1, EARS2, ECI1, EEF2KMT, EIF3C, EIF3CL, ELOB, EME2, EMP2, ERCC4, FAHD1, FAM234A, FBRS, FBXL19, FLYWCH1, FLYWCH2, FOLR1, FOLR3, FUS, GFER, GLYR1, GNPTG, GPRC5B, GSPT1, GTF3C1, HAGH, HAGHL, HCFC1R1, HIRIP3, HMOX2, IFT140, IFT38, IGSF8, INO80E, IQCK, JMJD8, JPT2, KAT8, KATNIP, KCTD13, KCTD5, KDM8, KNOP1, KRABD5, LCMT1, LY6G6C, LYRM1, MAL, MAPK3, MARF1, MAZ, MCRIP2, METRN, METTL22, METTL25B, METTL26, METTL27, METTL9, MGRN1, MIDN, MLST8, MPG, MRPL28, MRPS34, MRTFB, MSLN, MSRB1, NAA60, NAGPA, NDUFB10, NFATC2IP, NHERF2, NME3, NME4, NMRAL1, NOMO1, NPRL3, NPW, NSMCE1, NTHL1, NUBP1, NUBP2, NUDT16L1, ORAI3, PAGR1, PALB2, PARN, PDXDC1, PGAP6, PGP, PHKG2, PIGQ, POLR3E, POLR3K, PPP4C, PRR14, PRSS27, QPRT, RAB26, RAB40C, RABEP2, RHBDL1, RHOT2, RNF40, RNPS1, ROGDI, RPL3L, RPUSD1, RRN3, RSL1D1, RUSF1, SEPHS2, SETD1A, SEZ6L2, SGF29, SH2B1, SNRNP25, SOD3, SRCAP, STUB1, STX4, SULT1A1, TAOK2, TBC1D10B, TBL3, TBX6, TELO2, TFAP4, THOC6, TMEM139, TMEM186, TMEM219, TMEM8B, TRAF7, TRAP1, TRIM41, TSR3, TUFM, TXNDC11, UBALD1, UBE2I, UBFD1, UBN1, UNKL, UPK3B, UQCC4, UQCRC2, VASN, VPS35L, VWA7, WDR24, WDR90, WFDC12, XPO6, YPEL3, ZBED2, ZNF174, ZNF205, ZNF213, ZNF263, ZNF48, ZNF500, ZNF598, ZNF629, ZNF646, ZNF668, ZNF688, ZNF689, ZNF747, ZNF764, ZNF768, ZNF771, ZNF785, ZSCAN32
Column: 13062_2025_598_MOESM2_ESM.xlsx-Table_S9-clst_27

Genes (33): ABHD13, ADPRHL1, ANKRD10, ARGLU1, ARHGEF7, BIVM, CARS2, CDC16, CHAMP1, CLN5, CUL4A, DCUN1D2, DIS3, FBXL3, GPR180, ING1, IPO5, MZT1, NAXD, NDFIP2, OBI1, PCID2, PIBF1, RBM26, SLC9D1, TFDP1, TGDS, TM9SF2, TMTC4, TPP2, TUBGCP3, UBAC2, UPF3A
Column: 13062_2025_598_MOESM2_ESM.xlsx-Table_S9-clst_28

Genes (47): ACTN4, AKT2, C19orf47, CAPN12, CATSPERG, CCNP, COQ8B, DLL3, DYRK1B, ECH1, EID2, EID2B, EIF3K, FBL, FBXO17, FBXO27, GGN, ITPKC, LGALS4, LGALS7B, LRFN1, MAP3K10, MAP4K1, MED29, MRPS12, NCCRP1, NFKBIB, PAF1, PAK4, PLD3, PLEKHG2, PSMC4, PSMD8, RINL, RYR1, SAMD4B, SARS2, SERTAD1, SERTAD3, SHKBP1, SIPA1L3, SIRT2, SPINT2, SUPT5H, TIMM50, TSLIG3C, YIF1B
Column: 13062_2025_598_MOESM2_ESM.xlsx-Table_S9-clst_29

Genes (35): AMBP, BCO1, CDH16, CGB2, CLPS, CPA2, CT45A1, CTCFL, F12, FOXA3, GAL3ST1, GSTA2, HABP2, HAPLN2, HGD, HNF1B, HNF4G, HOXB2, HOXB3, HOXB4, HOXB5, HOXB6, HOXB7, HOXB8, HOXB9, ITIH2, MAGEA11, NMUR1, PLA1A, PRSS21, RBPJL, SFRP5, SFTA2, SLC39A2, SPINK1
Column: 13062_2025_598_MOESM2_ESM.xlsx-Table_S9-clst_30

Genes (163): AKT1S1, AP2A1, AP2S1, ARHGAP35, ARHGEF1, ATF5, BAX, BCAM, BCAT2, BCL2L12, BICRA, BLOC1S3, C19orf73, C19orf81, CADM4, CALM3, CCDC106, CCDC61, CCDC9, CCDC97, CIC, CLASRP, CLDND2, CLPTM1, CNFN, CNOT3, CTU1, CYTH2, DBP, DEDD2, DHX34, DMAC2, DMPK, DMWD, EML2, EPN1, EPS8L1, ERCC1, ERCC2, ERF, ETFB, EXOSC5, FBXO46, FIZ1, FKRP, FUT1, FUZ, GRWD1, GSK3A, GYS1, HNRNPUL1, HSPBP1, INAFM1, IRF2BP1, IRF3, IRGQ, ISOC2, KCNJ14, KDELR1, KLC3, KMT5C, KPTN, LIG1, LIN7B, LIPE, LMTK3, MAMSTR, MARK4, MBOAT7, MED25, MEGF8, MYH14, MYPOP, NAPA, NAT14, NECTIN2, NOSIP, NPAS1, NR1H2, NUCB1, NUMBL, NUP62, OPA3, PAFAH1B3, PHLDB3, PIH1D1, PNKP, POLD1, POLR1G, PPDPF, PPFIA3, PPP1R12C, PPP1R13L, PPP1R37, PPP2R1A, PPP5C, PPP6R1, PRKD2, PRMT1, PRPF31, PRR12, PRR19, PRRG2, PTOV1, QPCTL, RDH13, RSPH6A, RUVBL2, SAE1, SCAF1, SELENOW, SIX5, SMG9, SNRNP70, SPHK2, SRRM5, STRN4, SYMPK, TBC1D17, TMC4, TMEM86B, TNNI3, TOMM40, TRPM4, TSEN34, VASP, VRK3, XRCC1, ZC3H4, ZNF112, ZNF155, ZNF180, ZNF222, ZNF224, ZNF225, ZNF226, ZNF227, ZNF230, ZNF233, ZNF234, ZNF235, ZNF283, ZNF284, ZNF285, ZNF296, ZNF404, ZNF428, ZNF444, ZNF45, ZNF473, ZNF524, ZNF526, ZNF574, ZNF575, ZNF576, ZNF579, ZNF580, ZNF628, ZNF71, ZNF784, ZNF787, ZNF865, ZSWIM9
Column: 13062_2025_598_MOESM2_ESM.xlsx-Table_S9-clst_31

Genes (121): ALKBH7, ATP5MC2, C12orf57, CFAP68, CHD4, COMMD6, COX4I1, EBPL, EEF1B2, EIF3F, FAU, GARIN5A, GSTO1, HNRNPA1L3, IGBP1, IMPDH2, LDHB, MGMT, MISFA, MRPS21, MYL11, MZT2A, MZT2B, NACA, NACA2, NENF, NOP53, NPM3, PCBD1, PEMT, PGA5, PTRHD1, RAB13, RACK1, RGS10, RPL10, RPL10A, RPL11, RPL12, RPL13, RPL13A, RPL14, RPL15, RPL18, RPL18A, RPL19, RPL21, RPL22L1, RPL23, RPL23A, RPL24, RPL26, RPL27, RPL27A, RPL28, RPL29, RPL3, RPL30, RPL31, RPL32, RPL34, RPL35, RPL35A, RPL36, RPL36AL, RPL37, RPL37A, RPL38, RPL39, RPL4, RPL41, RPL5, RPL6, RPL7, RPL7A, RPL9, RPLP0, RPLP1, RPLP2, RPS10, RPS11, RPS12, RPS13, RPS14, RPS15, RPS15A, RPS16, RPS18, RPS19, RPS2, RPS20, RPS21, RPS23, RPS24, RPS25, RPS26, RPS27, RPS27A, RPS28, RPS29, RPS3, RPS3A, RPS4X, RPS5, RPS6, RPS7, RPS8, RPS9, RPSA, SLC27A5, SNRPD2, SNRPE, TMEM160, TMEM238, TOMM7, TPT1, TRAPPC6A, UBA52, UFC1, UXT, ZNF581
Column: 13062_2025_598_MOESM2_ESM.xlsx-Table_S9-clst_32

Genes (79): CCL19, CCL25, CD2, CD247, CD27, CD3D, CD3E, CD3G, CD40LG, CD7, CD79A, CD79B, CD8A, CD8B, CD96, CTLA4, CTSW, CXCL13, CXCL9, CXCR3, CXCR6, DERL3, EOMES, FASLG, FCRL5, GNLY, GPR171, GPR174, GPR25, GZMA, GZMB, GZMH, GZMK, GZMM, ICOS, IFNG, IGLL1, IGLL5, IKZF3, IL2RG, IRF4, ITK, JCHAIN, JSRP1, KIR2DL4, KLRB1, LAX1, LCK, MEI1, MS4A1, MZB1, NCR3, NKG7, P2RX1, P2RY10, PDCD1, PLA2G2D, POU2AF1, PRF1, PYHIN1, SEPTIN1, SH2D1A, SH2D2A, SIRPG, SIT1, SLA2, SLAMF1, SLAMF6, SLAMF7, TCL1A, TIGIT, TMIGD2, TNFRSF17, TRAT1, UBASH3A, XCL1, XCL2, ZAP70, ZNF683
Column: 13062_2025_598_MOESM2_ESM.xlsx-Table_S9-clst_33

Genes (210): ABHD14A, ABHD14B, ABHD5, ABHD6, ACAA1, ACOX2, ACTR8, ALAS1, ANKRD28, ANKRD6, ANO10, AP4B1, APEH, APPL1, ARF4, ARHGEF3, ARIH2, ARL8B, ARPC4, ATRIP, BAP1, BRK1, BRPF1, BTD, C2orf76, C3orf18, C3orf62, CAPN7, CCDC12, CCDC174, CCDC51, CCDC66, CCDC71, CHCHD4, CHDH, CLASP2, CMC1, CMTM6, CMTM7, CMTM8, CNOT10, CRBN, CRTAP, CSPG5, CTDSPL, CTNNB1, CYB561D2, DAG1, DALRD3, DCAF1, DCP1A, DENND6A, DHX30, DPH3, DYNC1LI1, EAF1, EIF1B, ELP6, EMC3, EXOG, EXOSC7, GASK1A, GLB1, GLT8D1, GMPPB, GNAI2, GNL3, GORASP1, GPD1L, HACL1, HIGD1A, HYAL2, HYAL3, IFRD2, IL17RC, IP6K1, IP6K2, JAGN1, KCTD6, KIAA1143, KLHDC8B, KLHL18, LAMB2, LARS2, LIMD1, LRRFIP2, LSM3, LZTFL1, MANF, MAP4, MAPKAPK3, METTL6, MKRN2, MKRN2OS, MLH1, MON1A, MTMR14, NAA80, NCKIPSD, NDUFAF3, NEK4, NGLY1, NKIRAS1, NME6, NPRL2, NR1D2, NR2C2, NT5DC2, OGG1, OXNAD1, OXSM, OXSR1, P4HTM, PBRM1, PCBP4, PDCD6IP, PDE12, PDHB, PHF7, PHYHD1, PLCD1, POMGNT2, PPP4R2, PRKAR2A, PRKCD, PRRT3, PSMD6, PTPN23, QARS1, QRICH1, RAB5A, RAD18, RAD54L2, RASSF1, RBSN, RFT1, RHOA, RNF123, RPP14, RPUSD3, RRP9, SACM1L, SCAP, SEC13, SEC22C, SELENOK, SEMA3B, SETD2, SETD5, SETMAR, SFMBT1, SH3BP5, SHISA5, SLC25A20, SLC25A38, SLC26A6, SLMAP, SMARCC1, SNRK, SPATA12, SPCS1, SS18L2, STT3B, SUCLG2, SUMF1, TADA3, TAMM41, TASOR, TATDN2, TBC1D5, TCAIM, TCTA, TEX264, THOC7, THRB, THUMPD3, TKT, TMA7, TMEM115, TMEM42, TMEM43, TMF1, TOP2B, TRNT1, TSEN2, TUSC2, UBA3, UBE2E1, UBE2E2, UBP1, UQCC5, UQCRC1, USP19, USP4, VGLL4, VHL, WDR48, WDR82, XPC, XYLB, ZDHHC3, ZNF197, ZNF35, ZNF501, ZNF502, ZNF619, ZNF620, ZNF621, ZNF717, ZNF852
Column: 13062_2025_598_MOESM2_ESM.xlsx-Table_S9-clst_34

Genes (186): AACS, ABCB9, ACAD10, ACADS, ACTR6, ALKBH2, ANAPC5, ANAPC7, ANKLE2, ANKRD13A, APPL2, ARL1, ARPC3, ATP2A2, ATP6V0A2, ATXN2, B3GNT4, BCL7A, BICDL1, BRAP, BRI3BP, C12orf43, C12orf75, C12orf76, CAMKK2, CCDC59, CCDC92, CDK2AP1, CEP83, CHFR, CHPT1, CKAP4, CLIP1, COQ5, CRY1, DDX51, DDX54, DDX55, DENR, DHX37, DYNLL1, EEA1, EID3, EIF2B1, ERP29, FAM216A, FBRSL1, FBXO21, FBXW8, FDXR, FICD, FNIP2, GATC, GCN1, GIT2, GLTP, GNPTAB, GOLGA3, GPN3, GTF2H3, HCAR2, HCFC2, HPD, HSP90B1, IFT81, ISCU, KCTD10, KDM2B, KMT5A, KNTC1, KRR1, KSR2, LTA4H, MAPKAPK5, MED13L, METAP2, METTL25, MLEC, MLXIP, MMAB, MRPL42, MTERF2, MTRFR, MVK, NAA25, NAP1L1, NEDD1, NFYB, NOC4L, NOPCHAP1, NR2C1, NT5DC3, NUP37, ORAI1, P2RX4, PAWR, PEBP1, PGAM5, PHETA1, PLBD2, POC1B, POLE, POLR3B, POP5, PPP1CC, PPTC7, PRDM4, PRKAB1, PSMD9, PTPN11, PUS1, PWP1, PXMP2, PXN, RAB35, RAN, RBM19, RFC5, RHOF, RIC8B, RILPL1, RILPL2, RITA1, RLIG1, RNF10, RNF34, RNFT2, RSRC2, SART3, SBNO1, SCARB1, SCYL2, SDSL, SETD1B, SFSWAP, SIRT4, SLC15A4, SLC25A3, SLC8B1, SNRNP35, SNRPF, SPPL3, SPRING1, SRSF9, SSH1, SUDS3, TAS2R14, TCHP, TCTN1, TCTN2, TDG, TMED2, TMEM116, TMEM120B, TMEM263, TMTC3, TPCN1, TRAFD1, TRIAP1, TRPV4, TXNRD1, UBE2N, UBE3B, ULK1, UNC119B, UNG, UQCC6, USP30, UTP20, VEZT, VPS29, VPS33A, VPS37B, VSIG10, WASHC3, WASHC4, WSB2, ZCCHC8, ZNF10, ZNF140, ZNF26, ZNF268, ZNF605, ZNF664, ZNF84, ZNF891
Column: 13062_2025_598_MOESM2_ESM.xlsx-Table_S9-clst_35

Genes (85): BATF2, BCL2L14, BST2, BTG3, CCL28, CCN6, CMPK2, CSAG1, CSAG3, CYP2J2, DDX60, DDX60L, DHX58, DTX3L, EHF, EIF2AK2, ELOVL3, ETV7, FAM3B, HELZ2, HERC5, HERC6, HSH2D, IFI16, IFI27, IFI35, IFI44, IFI44L, IFI6, IFIH1, IFIT1, IFIT2, IFIT3, IFIT5, IFITM1, IFITM3, IFNL1, IRF7, ISG15, ISG20, LAMP3, LGALS3BP, LY6E, MX1, MX2, NEURL3, NMI, NQO1, NT5C3A, OAS1, OAS2, OAS3, OASL, PARP10, PARP12, PARP14, PARP9, PATL2, PLAAT2, PLSCR1, PPM1K, PRR15, PRRG4, RIGI, RSAD2, RTP4, RUFY4, SAMD9, SAMD9L, SHFL, SLC25A28, SMTNL1, SP100, SP110, SP140L, STAT1, TDRD7, TRIM14, TRIM21, TRIM69, UBE2L6, USP18, XAF1, ZBP1, ZNFX1
Column: 13062_2025_598_MOESM2_ESM.xlsx-Table_S9-clst_36

Genes (85): ABCB10, ACBD3, ADSS2, ANGEL2, ARF1, ARV1, BPNT1, BROX, C1orf35, C1orf74, CACYBP, CAPN9, CCSAP, CCT3, CNIH3, CNIH4, CNST, COG2, COP1, DAP3, DEGS1, DESI2, DISP1, DNAH14, DUSP12, EIF2D, EPRS1, EXOC8, FBXO28, FH, FLVCR1, FSAF1, GGPS1, GNPAT, GORAB, GPATCH2, H3-3A, HEATR1, IARS2, JMJD4, LIN9, METTL18, MRPL55, MRPS14, MTARC1, NSL1, NTPCR, NUP133, NVL, PACC1, PARP1, PEX19, PIGC, PPP2R5A, PRDX6, PYCR2, RAB3GAP2, RAB4A, RCOR3, RNF187, RRP15, SCCPDH, SDCCAG8, SDE2, SDHC, SMYD2, SMYD3, SNAP47, SPRTN, SRP9, TADA1, TAF1A, TAF5L, TATDN3, TFB2M, TIPRL, TMCO1, TOMM20, TSNAX, URB2, VAMP4, WDR26, ZNF124, ZNF669, ZNF670
Column: 13062_2025_598_MOESM2_ESM.xlsx-Table_S9-clst_37

Genes (69): ADCK1, ADSS1, AKT1, ANKRD9, ATG2B, ATP5MJ, ATXN3, BAG5, BRF1, BTBD6, BTBD7, CALM1, CCNK, CEP170B, CINP, COA8, CPSF2, CRIP2, DDX24, DEGS2, DICER1, DYNC1H1, EFCAB11, EIF5, GLRX5, GOLGA5, GON7, GSKIP, HSP90AA1, IFI27L1, IFI27L2, ITPK1, KLC1, LYSET, MARK3, MOAP1, MTA1, NDUFB1, NUDT14, PACS2, PAPOLA, PPP1R13B, PPP2R5C, PPP4R3A, PRIMA1, PSMC1, RCOR1, SEL1L, SETD3, SIVA1, SNW1, SPATA7, TC2N, TDP1, TECPR2, TEDC1, TEX22, TRIP11, TRMT61A, TTC7B, TTC8, UBR7, WDR20, WDR25, XRCC3, YY1, ZBTB42, ZC3H14, ZFYVE21
Column: 13062_2025_598_MOESM2_ESM.xlsx-Table_S9-clst_38

Paper: PMC11753169 (part 11 of 12)
